Source: Rummagene, which extracts columns of genes from supplementary tables. Genes are given as human symbols even where the study used another organism, and not in the table's order.

Genes (22): IL3, MMP8, TNFSF10, VEGFA, EGFR, MIF, IL4, IL5, IFNG, TNF, MMP2, CCL2, TNFRSF19, IDE, CXCL10, IL13, FADD, IL10, TGFB3, TGFB1, VCAM1, MMP13
Column: medicina-56-00685.nxml--Unnamed_2
Caption: could be divided into three groups: (1) pro-inflammatory factors, (2) MMPs, (3) other factors (**Table 1**)  Effect of CZE (100 mg/kg) on protein microarray analysis results in knee joints of MIA-induced OA ratsAntibody NameCD106FADDGM-CSFIFN-gammaIL-1 alphaIL-1 betaIL-3IL-4IL-5IL-10IL-13IP-10MCP-1MIFMIP-1 alphaMIP-2 alphaMIP-3 alphaTGF-beta1TGF-beta3TNF-alphaTRAILTROYMMP-2MMP-8MMP-13EGFRNeuropilin-2Prolactin RVEGFAdiponectinIDERELM betaResistinUbiquitin

Paper: PMC7762971
